Source: Rummagene, which extracts columns of genes from supplementary tables. Genes are given as human symbols even where the study used another organism, and not in the table's order.

Genes (12): SERPINA11, SERPINE2, CCR5, TMEM131L, LZTFL1, GPD2, NECTIN3, RPA1, SLC19A2, MKLN1, TBC1D3H, ANKRD55
Column: fgeed-05-1130736.nxml--Closest_gene
Caption: the number of chromosomal rearrangements was highest in samples treated with the WT-TALEN scaffold (**Table 4**)  T-CAST results for TRAC-targeting wild type and OH-TALEN. Listed are OMTs with >20 hits or the two top scoring OMTs (KKR-ELD) and NBSs with >40 hits. TALEN combinations: LF, left TALEN arm in forward orientation; LR, left TALEN arm in reverse orientation; RF, right TALEN arm in forward orientation; RR, right TALEN in reverse orientation. Large deletions (Del.) at the TRAC on-target site are specifiedLF.RRERCC6L2DOCK5SLC4A10PHKA1RNASE2SMYD1DAD1RAD51BLINC00540

Genes (8): DAD1, DOCK5, RNASE2, ERCC6L2, SLC4A10, PHKA1, SMYD1, RAD51B
Column: fgeed-05-1130736.nxml--Combi

Genes (40): COPS8, TRMT44, CABLES1, LDOC1, DIP2B, CAPZA3, SYNE2, SAMD3, TRIB2, COL22A1, ADORA3, EPHA7, KLHDC1, FOXP2, SFMBT2, GRIN2A, HS3ST5, BTG1, RIMS2, CCR2, EXOC6B, CCR5, PKP2, LRRC4C, NCOA5, KDM5D, TBL1X, SFT2D2, ZFHX4, SOX9, SPATA31C2, AOAH, CD300LG, SF3B1, PXDNL, DPP10, CDH10, GRM5, C10orf90, TRAF3IP3
Column: Table1.xlsx-S2_-_PROGNOS_CCR5-Closest_Gene
Caption: Click here for additional data file

Genes (34): MPP7, KCNK1, TNFRSF13C, GINS4, UBR3, OR6C4, SYT1, NKX6-1, FAM53A, ZNF521, TUT4, ARPP21, GULP1, DIAPH3, AK9, EPHA4, PLCL1, BTBD3, SDAD1, BFSP1, SPANXN3, LPAR1, GMDS, OGDH, DAD1, CCSER2, ERBIN, RHCG, SOX9, LURAP1L, ANKS1B, SLC16A7, LYPLAL1, SIGLECL1
Column: Table1.xlsx-S3_-_PROGNOS_TRAC-Closest_Gene
Caption: Click here for additional data file

Genes (32): ZBTB20, TNFRSF8, SRRM3, SLC19A2, ICAM2, PCCB, MCM10, CCR3, ZNF200, LPP, CCR2, TBC1D3H, GPD2, OLFM3, NRF1, SERPINE2, SRSF11, SERPINA11, MKLN1, ANKRD55, ASTN2, CCR5, NECTIN3, LZTFL1, CGGBP1, TMEM131L, BZW2, MPRIP, RPA1, LRRC3B, DLG1, ARAP3
Column: Table1.xlsx-S4_-_CAST-Seq_CCR5-WT-Closest_element
Caption: Click here for additional data file

Genes (31): NECTIN3, PCCB, MPRIP, OLFM3, TNFRSF8, GPD2, ARAP3, ICAM2, SERPINA11, CCR2, TBC1D3H, ZNF200, CGGBP1, LZTFL1, DLG1, MCM10, SLC19A2, MKLN1, ZBTB20, SERPINE2, ASTN2, BZW2, LPP, RPA1, SRSF11, LRRC3B, TMEM131L, SRRM3, NRF1, CCR3, ANKRD55
Column: Table1.xlsx-S5_-_T-CAST_CCR5-WT-Closest_element
Caption: Click here for additional data file

Genes (5): LRP1B, TMEM40, CCR2, EXT1, CASK
Column: Table1.xlsx-S6_-_T-CAST_CCR5-KKR-ELD-Closest_element
Caption: Click here for additional data file

Genes (17): ZNFX1, RPE, EFHD1, CGGBP1, FAT4, SEMA5B, PDGFRB, PCCB, ACSL4, RECK, UTS2B, CCR2, ARID5B, ICA1L, MCM10, MEF2C, LZTFL1
Column: Table1.xlsx-S7_-_T-CAST_CCR5-KVR-EAD-Closest_element
Caption: Click here for additional data file

Genes (21): DOCK5, MAP4, SLC4A10, TARBP1, DAD1, SLC9A4, RPGRIP1, ADCY3, TMEM65, FOXP1, ETV4, CRAMP1, SUPT16H, RNASE2, DEFB115, ERCC6L2, PHKA1, ITSN2, PACSIN2, SPOP, DIDO1
Column: Table1.xlsx-S8_-_T-CAST_TRAC-WT-Closest_element
Caption: Click here for additional data file

Genes (10): CACNA1D, SCN2A, DAD1, HNRNPA1, GRXCR1, SMYD1, CIT, OR4E2, ASH1L, ZNF354B
Column: Table1.xlsx-S9_-_T-CAST_TRAC-KKR-ELD-Closest_element
Caption: Click here for additional data file

Genes (123): PHACTR2, IL16, ITGB1BP2, OR4B1, UTRN, ACIN1, ZKSCAN4, RNF19B, CD84, BICRA, ACSL3, CARMIL1, TBC1D31, TENM2, SLC7A7, NMT2, CCDC91, PAK1, BMP6, NEK7, GRIN1, DAD1, LPP, CNTN5, BICC1, ZFYVE1, PBX3, FUT9, CFHR5, ECEL1, PRKCH, RAB3IP, SYNDIG1, CX3CL1, PRMT8, FAM135A, PPFIA2, CDKL1, GNE, GRM7, SLC5A4, OR4E2, DCBLD2, ATP8A2, RNF19A, OR10G3, ETV1, PAXBP1, SFRP2, CDH13, IFT74, VPS13B, PTCHD4, DAW1, MAGI1, FBXO17, SIK3, RPS6KC1, GALNT13, ADAMTS6, NRXN3, KLHL4, SMARCA2, LRIG3, DPH5, DIAPH2, VPS13D, GFOD1, ADRA1A, FBXL7, CA8, ABHD4, ARFGAP3, ZDBF2, CDIN1, TRIM9, EDA2R, CDK6, RBFOX1, MAML2, NRXN2, KCNH7, ZNF98, MXRA5, RGS18, ANKRD11, SH3BP5, ADGRA3, RNASE9, BSX, GALNT7, TRPC4, VANGL1, POLN, MARK4, RAD51B, LRRC75A, USP36, MYO1E, RIPOR2, GREB1L, THY1, C10orf90, PLCG2, ABCB5, LRMDA, CYB5R4, PXK, PPP2R5D, FANCD2, ELOVL4, ATP8B3, SPMIP5, AK7, POM121L12, UTP4, SHANK2, TMEM117, NR5A2, REEP1, SMYD1, TINF2, FOXP2
Column: Table1.xlsx-S10_-_T-CAST_TRAC-KVR-EAD-Closest_element
Caption: Click here for additional data file

Paper: PMC9986454
